Paper: PMC9348748
Gene lists read by software from the paper's tables and supplementary files (Rummagene). Names were converted to human gene symbols, whatever the organism studied; row order is not kept.

Column: sciimmunol.abn3127_table_s7.xlsx-FigS1B-Raw_data; sciimmunol.abn3127_table_s7.xlsx-FigS1C-Unnamed_1
Caption: Table S7  Click here for additional data file
Genes (9): HDAC10, HDAC11, HDAC2, HDAC3, HDAC4, HDAC5, HDAC6, HDAC8, HDAC9
